Source: Rummagene, which extracts columns of genes from supplementary tables. Genes are given as human symbols even where the study used another organism, and not in the table's order.

Genes (10): MGMT, APC, HIC1, RASSF1, FHIT, CDKN2A, BRCA1, RARB, CDH1, DAPK1
Column: 1476-4598-2-24.nxml--Unnamed_0
Caption: Table **3**  Promter Hypermethylation and cervical cancer survivalTotal lociCDH1DAPKRARBHIC1FHITRASSF1AAPCCDKN2AMGMTBRCA1

Paper: PMC156646
